Paper: PMC7552348
Source: Rummagene, which extracts columns of genes from supplementary tables. Genes are given as human symbols even where the study used another organism, and not in the table's order.

Column: 12885_2020_Article_7469.nxml--Upregulated
Caption: cells, were increased by greater than 2-fold in the 3 resistant cell lines (Table **5**)  Altered genes in the drug-resistant variants determined by DNA microarray analysisFold changeHL-60/CAFdA30CDABCL2L11JAK2STAT5ASOCS6PTPN2ERN1
Genes (14): MAPT, EFNA4, CCND1, LAMC1, HDAC2, CDK7, PKN3, FGFR1, CCNB3, RRAS2, CCND2, E2F5, CCNB1, KITLG

Column: 12885_2020_Article_7469.nxml--Unnamed_5
Genes (7): PTPN2, ERN1, CDA, BCL2L11, STAT5A, SOCS6, JAK2
